Paper: PMC12397129
Gene lists read by software from the paper's tables and supplementary files (Rummagene). Names were converted to human gene symbols, whatever the organism studied; row order is not kept.

Column: 10787_2025_Article_1866.nxml-Table_1-Gene; 10787_2025_1866_MOESM1_ESM.xlsx-Table_S4-Table_S4_MR_association_between_drug_target_gene_expression_in_blood_exposure_and_kidney_stone_risk_outcome; 10787_2025_1866_MOESM1_ESM.xlsx-Table_S4-Unnamed_1
Genes (12): ACAT1, AKR1B1, CA2, GP1BA, MYC, NEU1, NFKBIA, PCNA, PTGDR2, PTGES3, RXRA, SLC7A11

Column: 10787_2025_1866_MOESM1_ESM.xlsx-Table_S2a-Table_S2a_Target_genes_for_non-Steroidal_anti-inflammatory_drugs_identified_using_the_DrugBank
Genes (53): ACAT1, AKR1B1, AKR1B10, AKR1C1, AKR1C3, ALOX5, BCL2, CA2, CA3, CASP1, CASP3, CCND1, CDH11, CFTR, CHUK, CXCR1, EDNRA, EIF2AK2, FABP2, GLO1, GP1BA, HSPA5, IKBKB, KCNQ2, KCNQ3, LTF, MAPK3, MYC, NEU1, NFKB1, NFKB2, NFKBIA, PCNA, PDPK1, PLA2G1B, PLA2G2A, PLA2G2E, PPARA, PPARD, PPARG, PTGDR2, PTGES3, PTGR2, PTGS1, PTGS2, RPS6KA3, RXRA, S100A7, SLC7A11, THBD, TNFAIP6, TP53, TRPV1

Column: 10787_2025_1866_MOESM1_ESM.xlsx-Table_S3-Unnamed_1; 10787_2025_1866_MOESM1_ESM.xlsx-Table_S3-Unnamed_2; 10787_2025_1866_MOESM1_ESM.xlsx-Table_S7-Table_S7_Association_Between_NSAID_Target_Genes_and_Kidney_Stones_in_South_Asians; 10787_2025_1866_MOESM1_ESM.xlsx-Table_S7-Unnamed_1
Genes (39): ACAT1, AKR1B1, AKR1C1, AKR1C3, ALOX5, BCL2, CA2, CA3, CASP1, CASP3, CCND1, CHUK, CXCR1, EIF2AK2, GLO1, GP1BA, HSPA5, IKBKB, LTF, MAPK3, MYC, NEU1, NFKB1, NFKBIA, PCNA, PPARA, PPARD, PPARG, PTGDR2, PTGES3, PTGR2, PTGS1, PTGS2, RXRA, SLC7A11, THBD, TNFAIP6, TP53, TRPV1
